Paper: PMC2649995
Source: Rummagene, which extracts columns of genes from supplementary tables. Genes are given as human symbols even where the study used another organism, and not in the table's order.

Column: v1.xml-Table_2-Gene_Symbol
Genes (7): CD81, GAD1, GFAP, GLUL, MBP, MOG, SLC1A3

Column: v1.xml-Table_3-Gene_Symbol
Genes (52): ADGRL2, ARG1, CALB1, CCK, CST6, CTSK, CYP27A1, DCN, DDIT4L, DSC2, DUSP6, EPHA5, FOXO1, GDF10, GPC3, GRIK4, GRM2, GRP, HCRTR2, INHBB, JUN, KCNA1, KCND3, KCNN2, KHDRBS2, KLK8, LPL, MEF2C, NEGR1, NELL1, NNAT, NTF3, PCBD1, PCP4, PKIB, PKIG, PLAGL1, PLSCR1, PRSS23, PTN, RASL11B, RGS10, S100A10, SIPA1L2, SLC17A6, SLC6A7, SOCS2, SULF2, SV2B, TIAM1, TLE3, TRPC6
